Paper: PMC4053733
Gene lists read by software from the paper's tables and supplementary files (Rummagene). Names were converted to human gene symbols, whatever the organism studied; row order is not kept.

Column: gb-2012-13-10-r97-S4.CSV--GeneSymbol
Caption: to the green module. These top 1,000 CpG sites are reported in Additional file **4**  Additional file 41,000 CpGs with highest average module membership in the green aging module. The comma delimited file reports the Illumina array probe identifiers of the 1,000 CpG sites with highest average module membership (kME) with respect to the aging-related (green) module. This table also reports the average kME value and the gene symbols of neighboring genes. Further, it contains additional probe annotations. Column SNPpolymorphicCpGfromChen2011 indicates which of the CpGs is known to contain a common SNP [38]. Column NumberOfMatchingBasesToCrossReactiveTarget indicates which CpGs are non-specific (NA means it is specific) according to [38]  Click here for file
Genes (802): AADAT, ABCA1, ABCA3, ABCC3, ABCC5, ABHD5, ABHD8, ABO, ACADL, ACOT4, ACSL6, ACTL6B, ADAM12, ADAM33, ADAMTS1, ADAMTS18, ADAMTS5, ADAP2, ADCY2, ADCY6, ADGRA2, ADGRB2, ADGRG6, ADRA1D, ADRA2C, ADRB1, ADRB3, AJUBA, ALDH1A2, ALDH1A3, ALDH1L1, ALDH7A1, ALKAL1, ALOX15, ALOX5, ALX4, AMPD3, ANGPTL5, ANOS1, APBA1, ARAP3, ARHGAP22, ARHGAP24, ARHGAP8, ARHGEF25, ARL11, ARNT2, ARRDC4, ART5, ARTN, ASS1, ATP5ME, ATP8A2, ATRNL1, B3GALNT1, BACE2, BARX2, BBS1, BEND5, BHMT, BMP3, BMP7, BMP8A, BMPR1B, BNC1, BOC, BRINP2, BTBD3, BTG3, C14orf132, C3orf52, C6orf141, CA3, CACHD1, CACNA1D, CACNA1G, CACNA2D1, CACNB4, CADPS, CARTPT, CASKIN2, CAVIN3, CBARP, CBLN2, CBLN4, CCDC106, CCDC178, CCDC78, CCN1, CCNA1, CCND1, CCR10, CD164L2, CD302, CD44, CDC42EP5, CDCP1, CDH1, CDH11, CDH13, CDH2, CDH3, CDH8, CDKN2A, CDKN2B, CDX2, CEBPD, CELF6, CELSR1, CFAP100, CGNL1, CHODL, CHRNA3, CHRNB1, CLIP1, CLMP, CLSTN1, CLXN, CNMD, CNN3, CNTN1, CNTNAP2, CNTNAP3, COL14A1, COL1A1, COL1A2, COL23A1, COL5A1, COL5A3, COLEC12, CORIN, CPLX2, CPXM2, CPZ, CR1, CRABP1, CRAMP1, CRHR2, CRISPLD1, CRYBA2, CTDSPL, CTNND2, CTSA, CTSL, CTSV, CTSZ, CTTNBP2, CXCL1, CXCL2, CXCL3, CXCL6, CYFIP1, CYGB, CYP24A1, CYP26B1, CYYR1, DAB2IP, DCC, DCLK1, DEGS2, DES, DGAT1, DIO3, DIRAS1, DIRAS2, DKK1, DKK2, DKKL1, DLX1, DLX3, DLX4, DLX5, DMRT1, DMRT2, DMRT3, DNAH3, DPYS, DPYSL4, DRAXIN, DRD4, DRD5, DSC2, DSC3, DTX1, EBF3, EDIL3, EDNRB, EMILIN3, EN1, ENKD1, ENTPD8, EPB41L3, EPB41L4B, EPHA10, EPHA2, EPHA7, EPHA8, EPO, EPS8, ERBB2, ERRFI1, ESRP2, ETV1, ETV7, EVX1, EYA4, FA2H, FABP3, FADS2, FAM120B, FAM163A, FAM3B, FAN1, FARP1, FBLIM1, FBN2, FBXO39, FEZF2, FGF10, FGF12, FGF19, FGF8, FGFR3, FHIT, FLT4, FN1, FNDC4, FOXA1, FOXA2, FOXB1, FOXC1, FOXD1, FOXD3, FOXE3, FOXG1, FSCN1, FST, FZD1, FZD2, FZD8, FZD9, G0S2, GAB2, GABRB2, GAL3ST3, GALNT14, GALNT17, GALNT4, GALR1, GAS2L3, GAS6, GAS7, GATA2, GATA3, GATA4, GATA5, GBX2, GCM2, GDA, GDAP1L1, GDF10, GDF7, GDNF, GFRA1, GIPC2, GJB2, GLRA1, GLRB, GNA14, GNAI1, GNAZ, GNG11, GNG8, GNMT, GPC6, GPM6A, GPR12, GPR157, GPR160, GPR176, GPR25, GPR26, GPR37, GPR39, GPR6, GPR78, GPR83, GPRC5C, GPX3, GRB10, GRB14, GRB7, GREM1, GRIA2, GRIK1, GRIN3A, GRK3, GRM6, GRM7, GSC, GSDME, GSX1, GSX2, GUCY1A2, GULP1, HAAO, HAND1, HAND2, HBA1, HBA2, HBQ1, HCN1, HCN4, HEYL, HHEX, HLF, HMBOX1, HMG20B, HMGA2, HOXA13, HOXA9, HOXB13, HOXB2, HOXB8, HOXB9, HOXC10, HOXC13, HOXD10, HOXD11, HOXD12, HOXD8, HRH3, HS3ST1, HS3ST2, HS3ST3A1, HSF4, HSPB6, HSPB8, HTR5A, HTR7, ICAM4, ICAM5, ID4, IDH1, IGF2BP1, IGFBP2, IGFBP3, IGFBP7, IMPACT, INA, INAVA, IQGAP3, IRAK3, IRS2, IRX2, IRX3, IRX4, IRX5, ISL1, ISM2, ISYNA1, JUP, KANK1, KCNA2, KCNA5, KCNB1, KCNB2, KCNC1, KCNC2, KCNC3, KCNE3, KCNG1, KCNIP1, KCNJ10, KCNJ2, KCNJ6, KCNJ8, KCNK1, KCNK12, KCNK17, KCNK3, KCNK6, KCNN2, KCNS3, KCTD8, KDR, KHDRBS2, KISS1R, KITLG, KLF14, KLF3, KLHDC8B, KLK10, KRT18, KRT19, L3MBTL4, LAMA1, LARGE1, LCA5, LGI3, LGR5, LHFPL5, LHX1, LHX2, LHX4, LHX5, LHX6, LIMK1, LMX1B, LOX, LOXL1, LPCAT2, LPL, LRATD1, LRFN5, LRIG3, LRP12, LRRC3, LRRTM1, MACROH2A1, MAFB, MAGI2, MALL, MANSC1, MAP4K3, MAP6D1, MARCKS, MARVELD3, MATK, MATN3, MCAM, ME1, MECOM, MEGF10, MEIS2, MEST, METTL9, MGST2, MINDY1, MIPOL1, MKX, MLF1, MLNR, MLXIPL, MMP14, MMP2, MOCOS, MOSMO, MOXD1, MPP3, MRC2, MSX1, MSX2, MT1A, MT1G, MT1H, MTARC1, MTARC2, MTNR1A, MYCN, MYO10, MYO3A, MYOCD, MYOD1, MYRIP, NAGS, NCAM2, NEFH, NEFM, NEIL1, NELL1, NES, NETO1, NEUROG1, NEUROG3, NFXL1, NGF, NHLRC1, NID2, NIPAL1, NKAIN4, NKX2-1, NKX2-2, NKX2-8, NKX3-1, NKX6-2, NMU, NOS1, NOTCH3, NPAS3, NPR3, NPTX2, NPY, NPY5R, NR2E1, NR2F2, NR2F6, NRG1, NRSN1, NTRK3, NTSR1, NUAK1, NUP155, OLFM1, ONECUT2, OSR1, OTOP3, OTULINL, PAK5, PAPPA, PARD6A, PARM1, PARVA, PATJ, PAWR, PAX2, PAX5, PAX6, PAX7, PAX9, PCDH17, PCDH8, PCDHAC1, PCDHAC2, PCDHB15, PCDHGB4, PCSK1, PDE10A, PDE1C, PDE4C, PDE4DIP, PDE8A, PDE8B, PDX1, PDZRN3, PENK, PHLDA2, PHLDA3, PHOX2A, PIP4P2, PITX2, PKDREJ, PKP2, PLA2G7, PLAU, PLCD1, PLD5, PLK2, PLOD2, PLPP3, PLXDC2, PNMA2, PODN, POU4F2, POU4F3, PPL, PPM1F, PPP1R13L, PPP1R9A, PRDM1, PRDM14, PRG2, PRKG1, PRLHR, PRMT8, PROX1, PRPH, PRRT2, PRSS12, PRSS27, PSD3, PTF1A, PTGDR, PTGER2, PTGER3, PTGFR, PTGS2, PTH2R, PTK2, PTK7, PTPN13, PTPN14, PTPN18, PTPRJ, PTPRM, PTPRN, PTPRO, PTPRT, PTPRZ1, PYY, RAB31, RAB32, RAB34, RAB37, RAB3C, RAB42, RAC3, RARB, RASEF, RASGRF1, RASL10B, RAX, RBP1, RBP4, REEP1, RELN, REM1, RFX6, RGS7, RHCG, RIMKLA, RIPOR1, RNF207, ROR2, RPP25, RSPH6A, RSPH9, RTBDN, RUNDC3A, RXFP3, S1PR3, SALL3, SAMD11, SCARF2, SCGN, SCN3B, SCTR, SCUBE1, SCUBE3, SEMA3C, SEMA5A, SEMA6A, SESN2, SFRP1, SFRP2, SFRP4, SH2D4A, SH3GL2, SH3GL3, SHOX2, SIGLEC10, SIM1, SIRPA, SIX1, SIX2, SLC10A4, SLC12A5, SLC13A5, SLC15A1, SLC16A11, SLC16A5, SLC18A2, SLC18A3, SLC22A16, SLC24A3, SLC25A10, SLC26A8, SLC27A6, SLC2A10, SLC2A4, SLC30A3, SLC34A2, SLC35G1, SLC35G2, SLC49A3, SLC5A7, SLC5A8, SLC6A2, SLIT2, SLIT3, SLITRK3, SMARCAD1, SMO, SMOC1, SMOC2, SNAI1, SNCAIP, SNCB, SNX33, SNX9, SOX1, SOX11, SOX14, SOX17, SOX2, SOX21, SOX7, SOX8, SOX9, SPAG6, SPATA18, SPDYA, SPINK2, SPMIP5, SRD5A2, SST, SSTR2, ST6GAL2, ST6GALNAC3, STBD1, STEAP2, STEAP4, STK32B, SULT4A1, SV2A, SYDE1, SYK, SYNGR1, SYNJ2, SYT2, TAFA4, TAL1, TBX2, TBX20, TBX5, TBXT, TDRD5, TEAD4, TENT5B, TERT, TFAP2C, TFCP2L1, TFPI2, TGFBI, THRB, TINCR, TIRAP, TLCD3A, TLR2, TLX3, TMEFF2, TMEM121, TMEM121B, TMEM147, TMEM176B, TMEM51, TMEM98, TNC, TNFRSF10C, TNFRSF11A, TNFRSF13C, TNK1, TOMM20L, TP73, TPBG, TRHDE, TRIM58, TRIM59, TRPA1, TRPC1, TSPAN13, TSPYL5, TSSK3, TUBB2B, TUFT1, TWIST1, UCHL1, ULBP1, UNC5C, USP6NL, UTF1, VAX1, VAX2, VGLL2, VWA1, VWC2, WIF1, WNT2, WNT3A, WRAP73, WT1, WWTR1, XKR8, XRCC3, ZBTB18, ZFHX3, ZFP2, ZFP28, ZFYVE9, ZIC1, ZMYND15, ZNF134, ZNF135, ZNF177, ZNF197, ZNF285, ZNF300, ZNF318, ZNF32, ZNF354C, ZNF442, ZNF454, ZNF471, ZNF530, ZNF540, ZNF544, ZNF560, ZNF574, ZNF660, ZNF667, ZSCAN12, ZSCAN29
